Source: Rummagene, which extracts columns of genes from supplementary tables. Genes are given as human symbols even where the study used another organism, and not in the table's order.

Genes (2164): AARSD1, ABCA10, ABCA3, ABCA7, ABCB6, ABCC5, ABCD1, ABCD2, ABCE1, ABCF2, ABHD10, ABHD17A, ABHD6, ABL2, ABR, ABTB1, ACACB, ACADSB, ACAP1, ACAP2, ACHE, ACOD1, ACP6, ACSF2, ACSL4, ACSS2, ACTN2, ACTR3C, ACVR1B, ADAM17, ADAM22, ADAMTSL5, ADCY4, ADCY7, ADHFE1, ADO, ADSS2, AEBP2, AFAP1, AFDN, AFG2B, AFTPH, AGAP2, AGER, AGFG1, AGK, AGO2, AGPAT5, AGTRAP, AHI1, AHR, AHSA1, AIM2, AIMP2, AIRIM, AK2, AKAP11, AKAP7, AKNA, AKR7A3, AKTIP, ALCAM, ALDH6A1, ALG2, ALG3, ALKBH1, ALKBH2, ALPK1, ALPK3, ALS2CL, AMD1, AMDHD2, AMIGO2, AMMECR1L, AMN, AMN1, AMPD3, AMT, ANGPTL4, ANK1, ANKDD1A, ANKRD13A, ANKRD13D, ANKRD23, ANKRD26, ANKRD37, ANKRD39, ANKRD42, ANKZF1, ANLN, ANO8, ANXA2R, AP3S2, APAF1, APBB1, APBB3, APOL3, AQP2, ARB2A, ARC, AREG, ARFGAP3, ARHGAP11B, ARHGAP19, ARHGAP20, ARHGAP21, ARHGAP27, ARHGAP31, ARHGAP33, ARHGAP42, ARHGAP45, ARHGAP9, ARHGEF11, ARHGEF2, ARHGEF3, ARHGEF40, ARID3A, ARID3C, ARK2C, ARL13B, ARL15, ARL17A, ARL4C, ARL5B, ARL8B, ARMC2, ARMC9, ARMH2, ARRB1, ARRDC5, ASB2, ASB8, ASPHD1, ASPRV1, ASTL, ASTN2, ATAD2, ATAD3A, ATAD5, ATF3, ATG16L2, ATG2A, ATG4C, ATM, ATOSA, ATP13A3, ATP1B3, ATP2A1, ATP2A3, ATP5MC1, ATP6V0E2, ATP8B3, ATP9A, ATXN7L1, B3GALT4, B3GALT6, B3GNT4, B3GNT5, B4GALT2, BACH1, BACH2, BAG1, BAIAP2, BATF, BATF3, BBLN, BBS2, BBS4, BBS9, BCAS3, BCCIP, BCKDHB, BCL11B, BCL2A1, BCL2L1, BCL7A, BEND3, BHLHA15, BICDL1, BICRA, BIN2, BIRC3, BLTP1, BLTP3B, BMI1, BMPR1A, BMS1, BOD1, BOK, BOP1, BPNT2, BRIX1, BSPRY, BTBD19, BTBD8, BTG2, BTN3A1, BTN3A3, BUB1, BUB1B, BYSL, BZW1, BZW2, C10orf67, C11orf21, C11orf96, C12orf43, C14orf93, C16orf54, C16orf86, C17orf58, C1QBP, C1QL3, C1QTNF3, C1R, C1RL, C1orf198, C1orf216, C20orf203, C20orf96, C21orf58, C2CD2, C2CD4A, C2CD4C, C2orf42, C2orf92, C3orf18, C3orf52, C4orf33, C4orf50, C5, C5orf52, C6orf163, C8orf33, C9orf72, CABLES2, CABP4, CABP7, CACNA1I, CAGE1, CALCB, CALHM2, CAMK2G, CAMK2N2, CAMSAP2, CAPN12, CAPN14, CAPN3, CAPS2, CARF, CASP1, CASP6, CASS4, CATSPER1, CBARP, CBFA2T2, CBFB, CBLB, CBX4, CC2D1A, CCDC136, CCDC14, CCDC146, CCDC180, CCDC191, CCDC197, CCDC30, CCDC71L, CCDC86, CCDC88C, CCDC89, CCER2, CCHCR1, CCIN, CCL1, CCL20, CCL28, CCL3, CCL3L1, CCL4, CCL4L1, CCL4L2, CCM2, CCNB2, CCND1, CCND3, CCNJ, CCNYL1, CCSAP, CCT2, CCT3, CCT4, CCT5, CCT6A, CD109, CD160, CD200, CD274, CD300A, CD40LG, CD44, CD72, CD79B, CD82, CD83, CDC14A, CDC25B, CDC42BPG, CDC42EP3, CDC7, CDIN1, CDK5RAP2, CDK6, CDKL2, CDKL4, CDKN1C, CDKN2B, CDKN2C, CEACAM21, CEBPZ, CELSR2, CEMIP2, CENPC, CENPV, CEP250, CEP44, CFAP210, CFAP44, CFTR, CGA, CHAC2, CHAF1A, CHCHD4, CHD1, CHD4, CHI3L2, CHMP4B, CHRM4, CHRNA6, CHST1, CHST12, CHST3, CHST7, CHSY1, CIAO2B, CIART, CIDEB, CIITA, CIMAP2, CISD3, CIT, CKS2, CLCF1, CLCN6, CLEC18A, CLIC4, CLP1, CLUH, CLYBL, CMTM2, CNIH1, CNN2, CNNM2, CNPY4, COA4, COA6, COA7, COG4, COL1A2, COLQ, COPRS, CORO1C, CORO2A, CORO7, CPD, CPXM1, CRACR2A, CRADD, CRAT, CREB3, CREB3L4, CREBRF, CREM, CRIP1, CRLS1, CROCC, CROT, CRTAM, CRTC1, CRY1, CRYBB2, CRYBB3, CSF1, CSF2, CSF3, CSK, CSKMT, CSNK2A2, CST6, CSTF1, CSTPP1, CTAGE6, CTAGE8, CTDSP2, CTDSPL, CTHRC1, CTNNA1, CTNNAL1, CTNNBIP1, CTNND1, CTPS1, CTRC, CTRL, CTSK, CTTN, CTU1, CTU2, CUBN, CUL9, CX3CR1, CXADR, CXCL10, CXCL16, CXCL8, CXCR1, CXCR5, CXXC5, CXorf65, CYB5D1, CYB5R5, CYCS, CYFIP2, CYP2D7, CYP7B1, CYTH1, DACT3, DCAF13, DCAF4, DCHS1, DCK, DCTPP1, DCUN1D3, DCUN1D5, DDX10, DDX20, DDX21, DDX28, DDX31, DDX55, DEDD2, DENND1C, DENND6A, DGKA, DGKI, DGLUCY, DHODH, DHRS1, DHRS11, DHRS13, DHX33, DIMT1, DIP2A, DIPK1A, DIS3L, DIS3L2, DISC1, DIXDC1, DKC1, DNAAF9, DNAH1, DNAI2, DNAJA2, DNAJA3, DNAJB5, DNAJB9, DNAJC2, DNAJC25, DNASE1, DNASE1L1, DNHD1, DNLZ, DNMT3A, DNMT3B, DNTTIP2, DOLK, DOP1A, DOP1B, DOT1L, DPH2, DRC2, DRC5, DRC9, DRGX, DSN1, DSTYK, DTD2, DUSP1, DUSP10, DUSP14, DUSP18, DUSP4, DUSP5, DYNLT3, DYNLT4, DYRK3, E2F1, E2F2, E2F6, EAF2, EBNA1BP2, ECE2, ECHDC2, ECT2, EDARADD, EDN1, EED, EEF1E1, EEF2K, EEPD1, EFCAB7, EFEMP2, EFNB1, EGR1, EGR2, EGR3, EGR4, EHBP1, EHD3, EHD4, EHMT2, EID1, EIF1AD, EIF1AX, EIF1B, EIF2S1, EIF3B, EIF3I, EIF3J, EIF4A3, EIF4E, EIF4ENIF1, EIF5A, EIF5B, EIF6, ELF3, ELFN1, ELL2, ELMOD1, ELOC, ELOVL7, ELP4, EMC1, EMC6, EMG1, EMP1, ENC1, ENOX2, ENTPD2, ENTPD7, EPHX3, EPOP, ERMAP, ERMN, ERP27, ERRFI1, ESF1, ESR2, ETF1, ETNK2, ETS2, EVI2A, EVI2B, EVI5, EVI5L, EXOSC2, EXOSC3, EXOSC6, F3, F5, FAABTP, FABP5, FADD, FADS1, FAM107B, FAM111A, FAM117A, FAM131A, FAM131C, FAM13A, FAM168A, FAM184A, FAM228B, FAM229A, FAM241A, FAM3C, FAM43A, FAM53C, FAM76A, FAM78A, FAM89A, FAM8A1, FAM91A1, FAM9B, FANCG, FARS2, FARSA, FARSB, FASLG, FASTKD2, FASTKD4, FBL, FBLN7, FBXL17, FBXO30, FBXO44, FBXW11, FCGR3A, FCGR3B, FCHSD1, FCRL6, FDXACB1, FDXR, FEM1A, FERMT2, FGD3, FGF2, FGFBP3, FJX1, FKBP4, FLAD1, FLOT2, FLT1, FLT3LG, FLYWCH1, FMNL3, FMOD, FNBP1L, FNDC3A, FNIP2, FOS, FOSB, FOSL2, FOXA1, FOXB1, FOXP1, FRAT2, FRMD3, FRY, FTSJ3, FUNDC2, FUZ, FYB1, FYN, FZD7, GABBR1, GABPB1, GADD45A, GADD45B, GADD45G, GALNT2, GALNT3, GALT, GAN, GAR1, GARIN1A, GARIN3, GART, GAS2L1, GCLM, GCNA, GCNT1, GCSH, GDPD1, GDPD3, GDPD5, GEM, GEMIN4, GEMIN5, GEMIN6, GFOD2, GFRA3, GGCT, GJB2, GJB6, GJC1, GK, GLDC, GLI4, GLIS3, GLRX3, GLS, GLUD1, GLUD2, GML, GNA13, GNAI1, GNB5, GNG12, GNG4, GNG5, GNG5B, GNL2, GNL3, GNMT, GNPDA1, GNPNAT1, GOLGA7B, GOLT1B, GORASP2, GOT1, GPATCH4, GPBAR1, GPD1L, GPR101, GPR132, GPR155, GPR171, GPR18, GPR3, GPR52, GPR68, GPR87, GPRIN1, GPRIN3, GPSM2, GRAMD1B, GRAMD4, GRAPL, GRB10, GRHL1, GRM2, GRPEL1, GRWD1, GSAP, GSDMB, GSPT1, GTF2H4, GTF2IRD2, GTF2IRD2B, GTF3C4, GTPBP4, GTSE1, GZMB, H3-3B, H3-5, HACD4, HAUS5, HCAR1, HCCS, HCN3, HDAC4, HDC, HEATR1, HEATR9, HECTD2, HEMK1, HERC1, HERC2, HGD, HIBCH, HIF1A, HILPDA, HIP1, HIVEP2, HIVEP3, HJURP, HK2, HKDC1, HLF, HMGA1, HMGB2, HMGCS1, HMMR, HNRNPAB, HOMER1, HOOK2, HOXB6, HPDL, HPS3, HRH1, HS1BP3, HSD11B2, HSD17B12, HSD17B13, HSH2D, HSP90AB1, HSPA13, HSPA4, HSPD1, HSPE1, HSPH1, HTR2B, HTT, HYAL2, ICAM1, ICAM4, ID1, IDH3A, IDS, IER3, IER5L, IFFO1, IFNAR2, IFNG, IFNGR2, IFRD2, IFT122, IFT172, IFT38, IGF2, IGF2R, IGLON5, IKBIP, IL10, IL11RA, IL13, IL15, IL16, IL17A, IL17F, IL1R1, IL1RAP, IL1RN, IL2, IL20RB, IL21, IL21R, IL22, IL23A, IL24, IL26, IL2RA, IL3, IL31, IL33R, IL36R, IL4, IL5, IL6R, IL6ST, IL7, IL9, ILF2, IMP3, IMP4, IMPDH2, INHBA, INMT, INPP1, INPP4A, INPP5D, INSM1, INTS5, INVS, IPO4, IPO7, IQCJ-SCHIP1, IQCN, IQSEC1, IRAK1BP1, IRAK2, IRF3, IRF4, IRF8, IRS1, IRS4, IRX5, ISM1, ITGA2, ITGA6, ITGAL, ITGAV, ITPKC, ITPRIPL2, JADE3, JAKMIP1, JAKMIP2, JARID2, JMJD7, JMJD7-PLA2G4B, JOSD1, KANTR, KATNAL1, KBTBD8, KCNA1, KCNA2, KCNA3, KCNAB2, KCND3, KCNJ11, KCNJ2, KCNK13, KCNK5, KCNK6, KCTD12, KCTD5, KDM5B, KDM6B, KHK, KIAA0319L, KIAA0513, KIAA0586, KIAA0825, KIAA1217, KIAA1328, KIF11, KIF18A, KIF1B, KIF20A, KIF21A, KIF21B, KIF23, KIF3C, KIFC3, KITLG, KIZ, KLF10, KLF2, KLF5, KLF6, KLHL11, KLHL22, KLHL3, KLHL31, KLLN, KLRG1, KMO, KMT2A, KMT5C, KPNA2, KPNA4, KRABD4, KRR1, KSR1, KTI12, KYAT1, LAMA2, LARP1B, LARP4, LASP1NB, LBH, LCAT, LCMT2, LCNL1, LDB1, LDHA, LDLRAP1, LENEP, LETM2, LGALS4, LGALSL, LHFPL2, LHFPL6, LIFR, LIMD2, LIMK2, LIN7A, LINGO4, LIPG, LIPT1, LLGL2, LMF1, LMTK3, LOC107984876, LOXL1, LOXL2, LPAR6, LRCH4, LRFN1, LRIF1, LRIG1, LRIG3, LRP12, LRPPRC, LRRC20, LRRC37A2, LRRC37A3, LRRC37B, LRRC39, LRRC4, LRRC45, LRRC59, LRRC63, LRRC8B, LRRC8C, LRRFIP2, LTA, LTB4R, LTV1, LYAR, LYRM1, LYRM7, LYRM9, LYSMD2, LZTS1, MACIR, MAD2L1BP, MAFA, MAGIX, MAK16, MALSU1, MAMLD1, MAN1B1, MANBA, MAP1A, MAP2K3, MAP2K6, MAP3K12, MAP3K5, MAP3K8, MAP4K1, MAP4K2, MAP6D1, MAP7D1, MAPK14, MAPK6, MAPK7, MAPK8IP1, MAPKAPK2, MAPKBP1, MAPRE2, MARCHF9, MARS2, MAT2A, MB, MBD5, MBOAT7, MEAF6, MEAK7, MEGF6, MEGF9, MET, METAP2, METRNL, METTL1, METTL13, METTL15, METTL2A, METTL2B, MEX3D, MFAP1, MFSD2A, MGAT2, MGAT3, MIA, MICAL2, MID1IP1, MID2, MIEF1, MIGA2, MIMS1, MINDY1, MINK1, MIX23, MKNK1, MKNK2, MKS1, MMACHC, MMP25, MMS22L, MOCS3, MPHOSPH10, MPHOSPH9, MPLKIP, MPP1, MPPE1, MPZL3, MRM1, MRM3, MRPL14, MRPL15, MRPL17, MRPL24, MRPL3, MRPL32, MRPL36, MRPL46, MRPL50, MRPS12, MRPS17, MRPS2, MRPS23, MRPS24, MRPS30, MRPS35, MRPS7, MRTFB, MRTO4, MSANTD1, MSANTD4, MSH5, MSMO1, MSTO1, MTA3, MTERF3, MTFR1L, MTHFD2, MTHFR, MTMR4, MTMR8, MTPAP, MTSS2, MUC20, MXD3, MXD4, MYBBP1A, MYBL1, MYC, MYCBPAP, MYO18A, MYO1C, MYO1F, MYO5C, MYOM1, MYPOP, NAA15, NAA20, NAA40, NAB1, NAB2, NACC1, NACC2, NAIP, NAMPT, NANOS1, NAT10, NAT9, NBEAL1, NBEAL2, NCAPH, NCBP2, NCEH1, NCF4, NCKAP1, NCOA2, NCR3LG1, NCS1, NDFIP1, NDFIP2, NDUFAF4, NEBL, NEIL1, NEK2, NEMP2, NETO2, NEU3, NEURL1B, NEUROG2, NFATC1, NFE2L3, NFIL3, NFKB1, NFKBIA, NFKBID, NFKBIZ, NFYA, NFYB, NGDN, NHERF1, NHLRC4, NHP2, NHSL2, NICN1, NIFK, NINJ1, NIP7, NIPA1, NIPA2, NIPAL1, NIPAL4, NKAPD1, NKTR, NLE1, NLGN3, NLRC3, NLRC5, NLRP1, NLRP3, NLRP6, NME1, NME1-NME2, NMRAL1, NMRK1, NMT2, NMUR1, NNT, NOB1, NOC3L, NOCT, NOD1, NOL10, NOL11, NOL6, NOL7, NOLC1, NOM1, NOP10, NOP14, NOP16, NOP2, NOP56, NOP58, NOPCHAP1, NOS3, NPAS2, NPEPL1, NPEPPS, NPHS1, NPM3, NPRL2, NPTX2, NR1D1, NR2C2AP, NR4A1, NR4A2, NR4A3, NRARP, NRP1, NSD1, NSUN2, NSUN6, NT5DC3, NTRK1, NUCLEOLIN, NUDT11, NUDT4, NUDT4B, NUF2, NUFIP1, NUMA1, NUMB, NUMBL, NUP35, NUP58, NXPE3, NXT1, OCEL1, ODAD4, ODC1, ODF2L, OGFOD1, OR2W3, ORAI3, OSBPL7, OSR2, OTUD1, OTUD4, OTUD6B, OTUD7B, OTULIN, OTULINL, OVOL1, OXNAD1, OXSM, P2RX4, P2RX7, PAICS, PAK1IP1, PALB2, PAN2, PAPLN, PAQR4, PAQR8, PARL, PARP10, PARP15, PARP8, PARPBP, PARS2, PCCA, PCNT, PCOLCE, PCSK7, PCYOX1, PDCD11, PDCD2L, PDE1B, PDGFA, PDGFRB, PDK3, PDLIM2, PDP1, PDP2, PDRG1, PDSS2, PDXP, PEA15, PEAK3, PECR, PELI1, PER1, PES1, PEX5, PFAS, PFDN2, PFKFB4, PFKP, PGAM1, PGAM4, PGAM5, PGBD5, PGPEP1, PHACTR4, PHB1, PHETA1, PHF12, PHF13, PHF20, PHF5A, PHF6, PHKB, PHLDA2, PHLDB1, PHLPP2, PI16, PIAS3, PIDD1, PIF1, PIGS, PIGT, PIGV, PIGW, PIK3CD, PIK3IP1, PIK3R5, PIM3, PINX1, PIP4P2, PIP5K1B, PIP5KL1, PISD, PITPNM3, PKIA, PKM, PKP4, PLA2G6, PLAGL2, PLAU, PLCB2, PLCB3, PLCD1, PLCG1, PLCH2, PLD6, PLEK2, PLEKHA2, PLEKHA7, PLEKHD1, PLEKHG2, PLEKHG3, PLEKHJ1, PLK2, PLS3, PLXNB2, PMEPA1, PMM2, PMPCA, PNO1, PNPLA8, PNPT1, POFUT1, POLB, POLD2, POLI, POLN, POLR1A, POLR1B, POLR1C, POLR1F, POLR1G, POLR2D, POLR2K, POLR3C, POLR3G, POLR3H, POP1, POPDC2, POU2AF1, POU2F2, POU3F1, POU5F2, PPA1, PPAN, PPAN-P2RY11, PPARA, PPARG, PPAT, PPFIA4, PPFIBP2, PPIL1, PPM1B, PPOX, PPP1R12B, PPP1R15A, PPP1R16B, PPP1R2, PPP1R2B, PPP1R3C, PPP2CB, PPP2R3A, PPP2R5B, PPP4R2, PPRC1, PPTC7, PRAM1, PRC1, PRDM13, PRDM15, PRDX1, PRELID3B, PREX1, PRKCH, PRKD3, PRMT2, PRMT3, PRMT5, PRMT6, PRNP, PROB1, PRPF39, PRPF4, PRR11, PRR12, PRR29, PRR5, PRRG4, PRRX2, PRSS23, PSMA2, PSMB5, PSMD11, PSMD13, PSMD5, PSME3, PSRC1, PTCH2, PTGDR2, PTGS2, PTHLH, PTPN1, PTPN22, PTPN4, PTPN7, PTPRE, PTRH2, PUM3, PUS1, PUS3, PUS7, PWP2, PYCR1, PYHIN1, PYROXD2, QPCT, QTRT2, R3HDM2, RAB11FIP1, RAB20, RAB21, RAB27A, RAB27B, RAB33A, RAB37, RAB3D, RAB40AL, RAB8B, RAD51B, RAD54B, RAD9A, RAI2, RALA, RALGAPA2, RALGPS1, RAN, RANBP1, RANBP9, RAP1B, RAP1GAP2, RAPH1, RAPSN, RARG, RASA3, RASD1, RASGRP2, RASSF1, RASSF5, RBBP8, RBFA, RBKS, RBL1, RBL2, RBM12, RBM44, RBM8A, RBMX, RBMXL1, RBPJ, RBSN, RCAN1, RCAN3, RCBTB1, RCC2, RCL1, RCN1, RCOR1, RCSD1, RDH10, RDH16, REC8, REL, REM2, RENBP, RESF1, REXO2, REXO4, RFK, RFLNB, RGCC, RGL2, RGS10, RGS14, RGS2, RGS20, RHOBTB2, RHOG, RHOV, RHPN1, RIBC2, RICTOR, RILP, RILPL2, RIOK2, RIPOR2, RLF, RLIG1, RNASEH1, RNF144A, RNF145, RNF151, RNF157, RNF166, RNF19A, RNF213, RNF214, RNF44, ROPN1L, RORC, RPA1, RPF2, RPH3AL, RPIA, RPL17, RPL36A, RPL7L1, RPP25, RPP38, RPP40, RPS10, RPS6KA3, RPS6KA5, RPUSD2, RPUSD4, RRAD, RRM2, RRP1, RRP12, RRP15, RRP7A, RRP9, RRS1, RSL1D1, RSPH4A, RTCB, RTKN2, RTL5, RUMY1, RYBP, S100PBP, S100Z, S1PR2, SACK1G, SACS, SAMD3, SAMD4A, SAMHD1, SAPCD1, SAXO4, SBK1, SCAI, SCARB2, SCARF2, SCHIP1, SCML4, SDAD1, SDC4, SEC14L2, SEC31B, SEC61B, SECISBP2L, SECTM1, SEH1L, SEL1L, SELENOT, SEMA3B, SEMA3G, SEMA4B, SEMA4F, SEMA4G, SEMA7A, SENP3, SENP7, SEPTIN1, SEPTIN5, SERAC1, SERBP1, SERPINB8, SERPINB9, SERPINE1, SERPINE2, SERPINF2, SERTAD1, SESN1, SETD6, SETMAR, SFMBT1, SFXN4, SGK1, SGMS2, SGPL1, SGPP2, SGSH, SGTB, SH2B3, SH2D1B, SH3BP1, SHB, SHC4, SHF, SHISA2, SHMT1, SHQ1, SIAH2, SIGLEC12, SIK1, SINHCAF, SIPA1, SIPA1L2, SIPA1L3, SIRAL1, SKAP1, SKOR1, SLA, SLAMF1, SLAMF6, SLC11A1, SLC12A4, SLC12A6, SLC12A7, SLC12A8, SLC16A1, SLC16A5, SLC19A2, SLC22A4, SLC25A12, SLC25A19, SLC25A2, SLC25A20, SLC25A32, SLC25A33, SLC25A35, SLC25A42, SLC25A45, SLC26A2, SLC26A4, SLC27A1, SLC27A2, SLC27A3, SLC29A1, SLC2A11, SLC30A3, SLC30A4, SLC35E2B, SLC35E4, SLC35F2, SLC35G2, SLC37A4, SLC38A12, SLC39A11, SLC39A14, SLC3A2, SLC41A2, SLC43A3, SLC46A3, SLC49A4, SLC4A5, SLC6A16, SLC7A1, SLC7A5, SLC8B1, SLC9A7, SLC9A9, SLC9B2, SLCO4A1, SLFN12L, SLFN13, SLFN5, SLIRP, SMC5, SMG8, SMIM15, SMIM18, SMN1, SMOX, SMPD3, SMS, SMYD3, SMYD4, SMYD5, SNAI1, SNAI3, SNAPC2, SNIP1, SNORC, SNRPA, SNRPD1, SNRPN, SNTB2, SNUPN, SNURF, SNX10, SNX2, SNX20, SNX33, SNX9, SOD1, SOX8, SPAG1, SPAG8, SPAG9, SPDEF, SPDYA, SPHK1, SPICE1, SPIDR, SPINT1, SPON2, SPRED1, SPRY1, SPRY3, SPRY4, SPRYD4, SPTBN1, SRD5A1, SRFBP1, SRGN, SRM, SRPK1, SRPRB, SSC4D, SSH2, SSH3, SSTR2, ST3GAL3, ST8SIA4, ST8SIA6, STAC3, STARD4, STARD9, STAT5A, STK10, STK36, STK38L, STN1, STRADA, STRAP, STRIP2, STX11, STX16, SUCLA2, SUFU, SULT1A3, SUN2, SURF6, SUSD2, SUSD6, SV2A, SYNCRIP, SYNE1, SYNE3, SYNRG, SYP, SYTL2, SYTL5, TACC3, TAF1A, TAF1D, TAF4B, TAF9, TAGAP, TAGLN3, TANGO2, TARS1, TAS2R13, TAS2R14, TAS2R30, TAS2R50, TATDN3, TBC1D10C, TBC1D19, TBC1D2, TBC1D20, TBC1D24, TBC1D30, TBC1D32, TBC1D4, TBX21, TC2N, TCF19, TDG, TDP1, TEAD3, TECPR1, TEDC1, TENT5C, TESK1, TET2, TEX12, TEX261, TFAM, TFAP2E, TFAP4, TFB2M, TFPI2, TFR2, TFRC, TGFB2, TGFBR2, TGIF1, TGIF2, TGM5, TGS1, THBS1, THBS3, THEMIS2, THRA, TIAM2, TIGD5, TIMM10, TIMM13, TIMM17A, TIMM22, TIMM23, TIMM50, TIMM8A, TIMM8B, TIMM9, TINCR, TIPARP, TIPE3, TIRAP, TK2, TLCD1, TLCD3A, TLNRD1, TLR1, TLX2, TM2D3, TMA16, TMBIM1, TMC8, TMCO4, TMEM107, TMEM11, TMEM116, TMEM121B, TMEM135, TMEM143, TMEM154, TMEM169, TMEM177, TMEM185B, TMEM186, TMEM187, TMEM201, TMEM217, TMEM263, TMEM273, TMEM62, TMEM63A, TMEM64, TMEM70, TMEM88, TMEM94, TMPRSS13, TMPRSS5, TMTC1, TNC, TNF, TNFAIP1, TNFAIP8, TNFRSF12A, TNFRSF1A, TNFRSF21, TNFRSF8, TNFRSF9, TNFSF10, TNFSF11, TNFSF12, TNFSF13, TNFSF14, TNFSF8, TNFSF9, TNIP3, TNRC6B, TNRC6C, TNS1, TNS3, TNXB, TOM1L2, TOMM34, TOMM40, TOMM70, TOP1, TP53INP2, TPBGL, TPM1, TPRG1, TPX2, TRADD, TRAF3, TRAF3IP3, TRAF5, TRAM2, TRANK1, TRAPPC9, TREML2, TRERF1, TRIB1, TRIM14, TRIM17, TRIM25, TRIM3, TRIM46, TRIM5, TRIM6, TRIM62, TRIM66, TRIM69, TRIM73, TRIP10, TRMT1, TRMT10C, TRMT44, TRMT5, TRMT6, TRMT61A, TRPM2, TRUB2, TSC22D2, TSC22D3, TSEN34, TSEN54, TSFM, TSHZ3, TSLIG3A, TSLP, TSPAN15, TSPAN2, TSPAN32, TSR1, TTBK2, TTC12, TTC13, TTC21A, TTC22, TTC31, TTC33, TTC38, TTC39B, TTC4, TTLL1, TTLL3, TTYH2, TUBA1C, TUBB6, TUFT1, TUSC2, TXLNA, TXLNG, TXNDC5, TXNIP, TXNL4B, UAP1, UAP1L1, UBA2, UBA5, UBA7, UBALD2, UBE2D1, UBE2E3, UBIAD1, UBR3, UBTD1, UCHL3, UCK2, UFM1, UFSP1, UMPS, UNC119, UNC13D, UNC5CL, UQCC4, UQCC5, URB1, URB2, USP12, USP27X, USP28, USP30, USP49, UTP11, UTP14A, UTP15, UTP20, UTP25, UTP3, UTP4, UTP6, UVRAG, VASP, VDR, VEGFC, VGF, VILL, VPS26B, VPS8, VSIR, VSTM4, VWA1, VWA5B2, VXN, WARS1, WASHC2C, WBP4, WDR12, WDR27, WDR3, WDR36, WDR4, WDR43, WDR46, WDR5, WDR5B, WDR74, WDR75, WDR77, WDR89, WDSUB1, WSB2, XCL1, XCL2, XIRP1, XPC, YARS2, YES1, YLPM1, YPEL1, YPEL3, YRDC, YTHDF2, YWHAG, ZACN, ZBED2, ZBP1, ZBTB14, ZBTB21, ZBTB32, ZBTB37, ZBTB46, ZBTB47, ZBTB9, ZC2HC1B, ZC3H12C, ZC3H14, ZC4H2, ZDHHC14, ZDHHC16, ZDHHC9, ZEB2, ZFAND2B, ZFHX2, ZFP14, ZFP36, ZFP36L1, ZFP90, ZFYVE26, ZFYVE28, ZGRF1, ZHX3, ZIC2, ZMYM3, ZMYND15, ZMYND19, ZMYND8, ZNF107, ZNF121, ZNF132, ZNF138, ZNF140, ZNF146, ZNF165, ZNF2, ZNF202, ZNF217, ZNF254, ZNF263, ZNF276, ZNF33B, ZNF341, ZNF343, ZNF362, ZNF416, ZNF441, ZNF48, ZNF483, ZNF485, ZNF487, ZNF519, ZNF550, ZNF562, ZNF57, ZNF574, ZNF583, ZNF584, ZNF587B, ZNF593, ZNF622, ZNF652, ZNF66, ZNF696, ZNF697, ZNF710, ZNF718, ZNF749, ZNF770, ZNF771, ZNF775, ZNF778, ZNF786, ZNF791, ZNF792, ZNF827, ZNF830, ZNF831, ZNF85, ZNF862, ZNFX1, ZNHIT2, ZNHIT6, ZNRD2, ZPR1, ZSCAN30, ZSWIM6, ZYG11B
Column: 41598_2021_86612_MOESM15_ESM.xlsx-supplemental_table_2-geneName
Caption: To study the TCR-induced response of gsTcells, we opted for aCD3/aCD**2**  Supplementary Table 2

Genes (1587): AARS1, AARSD1, ABCA3, ABCD2, ABCE1, ABHD4, ABHD8, ABL2, ACHE, ACKR3, ACOD1, ACSF2, ACSL1, ACSL6, ACTN2, ACVR1B, ACVR1C, ACVR2B, ADA2, ADAM17, ADAM22, ADAM23, ADAMDEC1, ADAMTS14, ADAT2, ADGRB2, ADO, ADORA2A, ADORA2B, AEBP1, AFAP1, AFF3, AGFG1, AGO2, AGTRAP, AHI1, AHR, AIFM2, AIM2, AKTIP, ALDH18A1, ALPK2, AMIGO2, AMN, AMOTL2, AMPD3, AMT, ANGPTL4, ANGPTL6, ANK1, ANKEF1, ANKRD20A1, ANKRD28, ANKRD34B, ANKRD37, ANKRD42, ANKRD9, ANKZF1, ANO7, ANXA2R, AOC1, APBA1, APBA2, APBB1, APOBR, APOC3, APOL3, APOM, AQP2, AQP3, ARC, AREG, ARHGAP42, ARHGAP45, ARHGEF11, ARHGEF2, ARHGEF4, ARHGEF40, ARHGEF7, ARID3C, ARID5B, ARL5B, ARMC9, ARMH2, ARRB1, ASB13, ASB2, ASCL2, ASPHD1, ASPRV1, ASTL, ATF3, ATG4C, ATOH8, ATOSA, ATP13A3, ATP1B2, ATP6V0E2, ATP9A, AXIN2, AXL, B3GALT2, B3GNT4, B3GNT5, B3GNT8, B3GNT9, B4GAT1, BACH1, BAG2, BAIAP2, BAMBI, BARX2, BATF, BATF3, BBC3, BBOF1, BBS10, BBS2, BCL11B, BCL2A1, BCL2L1, BCL7A, BCL9, BEND3, BHLHA15, BICDL1, BIN2, BIRC3, BLTP3B, BNIP3, BOLA1, BORCS6, BRCC3, BRIX1, BRSK2, BSPRY, BTBD19, BTG2, BTN3A1, BTN3A3, BYSL, BZW2, C10orf67, C10orf95, C11orf21, C11orf96, C16orf54, C16orf86, C16orf95, C17orf107, C17orf58, C19orf73, C1QL3, C1QTNF3, C1orf198, C21orf58, C22orf42, C2CD4A, C2CD4C, C2orf66, C2orf92, C3, C3orf18, C3orf52, C5orf52, C9orf72, CA2, CA5A, CA8, CACNA1I, CADM1, CALHM1, CALHM2, CALY, CAMK1, CAMK2G, CAMKK1, CAMSAP2, CAPN12, CARD16, CASP1, CASP6, CASTOR1, CATSPER1, CBARP, CBFB, CBLB, CBX4, CCDC126, CCDC86, CCL1, CCL20, CCL22, CCM2, CCNB2, CCND1, CCND3, CCNYL1, CCR2, CCR7, CD109, CD160, CD200, CD274, CD300A, CD38, CD40LG, CD44, CD55, CD68, CD72, CD74, CD79B, CD82, CD83, CD84, CDC20B, CDC25B, CDC42BPG, CDH1, CDK18, CDKL2, CDKN1C, CDKN2A, CDKN2B, CDKN2C, CDT1, CDYL2, CEACAM21, CEBPE, CECR2, CEMIP2, CENPP, CENPV, CEP55, CEP83, CFAP119, CFAP276, CFTR, CGA, CHAC1, CHD7, CHN1, CHRD, CHRNA6, CHST1, CHST12, CHST3, CHST7, CHSY1, CIART, CIDEB, CIMAP2, CKS2, CLBA1, CLCF1, CLCN7, CLDN1, CLDN20, CLDND1, CLOCK, CLUH, CMBL, CMTM8, CNN2, CNPY4, CNTLN, COL1A2, COL6A1, COL6A3, COL9A2, CORO1B, CORO2A, CPE, CPM, CPNE7, CPXM1, CREB3L3, CREM, CRIM1, CRLF2, CROT, CRTAM, CRY1, CRYBB3, CRYBG1, CRYBG2, CSF1, CSF2, CSF3, CSKMT, CSRNP1, CST6, CTDSP2, CTHRC1, CTLA4, CTNNAL1, CTPS1, CTSL, CTSW, CTTN, CTU2, CX3CR1, CXADR, CXCL1, CXCL10, CXCL11, CXCL13, CXCL16, CXCL2, CXCL3, CXCL8, CXCR1, CXCR5, CXXC5, CYB5D1, CYP19A1, CYP27B1, CYP7B1, DACT3, DAPP1, DBNDD2, DBP, DCAF13, DCAF4, DCHS1, DCK, DCUN1D3, DDIT4, DDR2, DDX10, DDX21, DDX31, DDX39A, DDX3Y, DEDD2, DEPDC1, DEPDC7, DGCR6, DGKI, DHODH, DHRS13, DISC1, DISP2, DIXDC1, DKC1, DKK2, DLGAP5, DLL4, DNAAF11, DNAAF8, DNAJB5, DNAJB9, DNAJC2, DNASE1, DNMT3A, DOCK3, DOK5, DOT1L, DPH2, DPH5, DPP10, DPP4, DRC2, DRC9, DRGX, DTX1, DUSP18, DUSP19, DUSP2, DUSP4, DUSP5, DUSP6, DUSP8, DYRK3, E2F2, E2F6, EAF2, EBNA1BP2, ECE2, EDARADD, EDN1, EED, EEF1E1, EEPD1, EFNA3, EFNA4, EFNA4-EFNA3, EFNB2, EGR1, EGR2, EGR3, EGR4, EHD3, EHD4, EHHADH, EIF1AY, EIF5B, ELL2, ELMOD1, ELOVL7, EMP1, ENC1, ENPP5, ENTPD1, ENTPD2, EPB42, EREG, ERFL, ERP27, ERRFI1, ESR2, ETF1, ETFRF1, ETNK2, ETS2, ETV7, EVI2A, EVI5, F3, F5, FAABTP, FABP5, FADS1, FAIM2, FAM107B, FAM110A, FAM110C, FAM117B, FAM131A, FAM13A, FAM161B, FAM184A, FAM186B, FAM241A, FAM241B, FAM3C, FAM43A, FAM78A, FAM89A, FAM8A1, FAM91A1, FAM9B, FASLG, FBLN5, FBLN7, FBXL16, FBXL22, FBXO28, FBXO30, FBXW11, FCRL6, FDXR, FERMT2, FEZ1, FGD3, FGF2, FJX1, FKBP5, FLOT2, FLT1, FMOD, FNBP1L, FNDC3A, FNIP2, FOSB, FOSL1, FOSL2, FOXA1, FOXC1, FOXD2, FOXK1, FRMD4B, FUT1, FYN, FZD7, FZD8, G0S2, GABPB1, GADD45A, GADD45B, GADD45G, GALM, GALNT12, GALNT3, GAN, GARIN3, GARIN4, GAS2L1, GBP2, GBP5, GCNT1, GCNT4, GDPD1, GDPD3, GEM, GEMIN4, GFPT2, GFRA3, GGT7, GIMAP1, GIMAP2, GIMAP4, GIMAP6, GIMAP7, GIMAP8, GINS2, GJB2, GJB6, GJC1, GK, GLDC, GLIS3, GLRX2, GLS, GLUD1, GMEB2, GML, GNAI1, GNG12, GNG4, GNG8, GNL2, GNL3, GNPNAT1, GOLGA7B, GPAT3, GPATCH4, GPR101, GPR137B, GPR155, GPR171, GPR18, GPR183, GPR3, GPR87, GPRC5A, GPRIN1, GPSM2, GRAMD4, GRAP, GRHL1, GRIP1, GRM5, GRPEL1, GRWD1, GTF2E1, GTPBP1, GTPBP4, GZF1, GZMB, GZMH, GZMK, H2BC15, H3C1, HAVCR1, HBEGF, HCAR1, HDC, HEATR1, HECTD2, HECW2, HEY1, HHAT, HIBCH, HIVEP1, HIVEP2, HIVEP3, HKDC1, HLA-DPA1, HLF, HMGB2, HMGCS1, HMHB1, HMMR, HMSD, HNRNPLL, HOMER1, HOOK1, HOPX, HOXB6, HPDL, HPS3, HRH1, HRH2, HSD11B2, HSD17B14, HSD17B2, HSP90AB1, HSPA6, HSPH1, HTR2B, HTRA1, HYAL3, ICA1, ICAM1, ICOSLG, ID1, IDH1, IER3, IFI44L, IFIT3, IFNG, IFNGR2, IFNL1, IFRD2, IFT140, IFT38, IFTAP, IGF1R, IGF2, IGF2BP2, IGF2BP3, IGFBP3, IGFL2, IGFLR1, IGLON5, IL10, IL11, IL12RB2, IL13, IL15, IL16, IL17A, IL17F, IL18, IL18RAP, IL19, IL1A, IL1R1, IL1RAP, IL1RN, IL2, IL21, IL21R, IL22, IL23A, IL24, IL26, IL2RA, IL3, IL31, IL33R, IL36R, IL4, IL4I1, IL5, IL6, IL6ST, IL7, IL9, INAFM1, INAFM2, INHBA, INMT, INPP1, INSM1, INSRR, INTS5, IPO4, IQGAP3, IRAK1BP1, IRAK2, IRF4, IRF8, IRGM, IRS2, IRS4, ISM1, ITGA2, ITGA4, ITGA6, ITGAL, ITGAV, ITPRIPL2, JADE3, JAG1, JAKMIP2, JARID2, JMJD7-PLA2G4B, KBTBD3, KBTBD8, KCNA1, KCNA2, KCNA6, KCND3, KCNH4, KCNJ11, KCNJ2, KCNK1, KCNK13, KCNK5, KCNN4, KCTD10, KDM5B, KDM6B, KEL, KHK, KIAA1217, KIAA1671, KICS2, KIF18A, KIF1B, KIF20A, KIF21A, KIF21B, KIF22, KIF3C, KIFC3, KITLG, KLF10, KLF2, KLF4, KLF5, KLF9, KLHL10, KLHL3, KLHL31, KLHL32, KLRG1, KMO, KPNA2, KSR1, LAIR1, LAMA2, LAMA4, LARP1B, LATS2, LCAT, LCMT2, LDLRAP1, LEF1, LHFPL2, LHFPL6, LIF, LIFR, LIMS4, LIN7A, LINGO3, LINGO4, LIPG, LIPT1, LIPT2, LMNA, LMTK3, LOC102723996, LOC102724200, LOXL1, LRATD2, LRFN1, LRIG1, LRIG3, LRP12, LRRC20, LRRC3, LRRC32, LRRC4, LRRC45, LRRC63, LRRC70, LRRC8B, LRRTM4, LTA, LTBP4, LTK, LTV1, LY75, LYPD3, LZTS1, MAFA, MAFF, MAGI1, MAK, MAK16, MAMLD1, MAP1LC3A, MAP2K3, MAP2K6, MAP3K8, MAP4K3, MAP6D1, MAP7D1, MAPK6, MAPKAPK2, MARCHF10, MARCHF9, MAT2A, MATK, MATN2, MB, MBLAC1, MCF2L, MCTP2, MCTS2, ME1, MEAK7, MEGF9, MEMO1, MET, METRNL, METTL1, MEX3A, MFSD2A, MGAT3, MID1IP1, MID2, MIDN, MINDY1, MISO1, MISP, MKNK2, MLF1, MMRN1, MORN4, MPP1, MPP3, MRC1, MREG, MRPL23, MRTO4, MS4A1, MS4A2, MSI1, MSX2, MTCL3, MTHFD2, MTMR4, MTMR7, MTPAP, MTX3, MUL1, MUSTN1, MVB12B, MXD3, MYADM, MYB, MYBBP1A, MYC, MYEOV, MYH10, MYO1D, MYO1E, MYO1F, MYO5C, MYO7A, MYOT, MYPOP, N4BP1, NAALADL1, NAB1, NAB2, NACAD, NACC2, NADSYN1, NAF1, NAMPT, NANOS1, NCAPH2, NCEH1, NCF2, NCOA2, NCR3LG1, NCS1, NDFIP1, NDFIP2, NDRG4, NDUFAF4, NEBL, NEDD9, NEK2, NETO2, NEURL1B, NEUROG2, NFAT5, NFATC1, NFATC2IP, NFE2L3, NFIL3, NFIX, NFKB1, NFKBIA, NFKBID, NHERF1, NHLRC4, NHSL2, NID1, NIFK, NINJ1, NIPA1, NIPAL1, NIPAL4, NIT2, NKIRAS1, NLE1, NLRC3, NLRP3, NLRP6, NME1, NME2, NME4, NME6, NME9, NMT1, NMT2, NMUR1, NOCT, NOL6, NOLC1, NOP14, NOP16, NOP2, NOP58, NOS3, NPAS2, NPHS1, NPIPB4, NPM3, NPRL2, NPTX2, NPW, NR1D1, NR3C1, NR4A1, NR4A2, NR4A3, NR5A2, NRARP, NRCAM, NRG4, NRP1, NSUN6, NT5DC3, NTRK1, NTRK2, NUAK2, NUDT11, NUDT15, NUFIP1, NUSAP1, NXT1, OAZ3, ODC1, OPHN1, ORAI3, ORC6, OTUD1, OTUD4, OVCH1, OVOL1, OXCT2, P2RX7, P2RY11, PAICS, PAIP2B, PAK1IP1, PAK3, PALS2, PANK1, PAQR4, PAQR8, PARD6G, PARP10, PAXBP1, PCDH10, PCGF3, PCLAF, PCOLCE, PCP2, PCYOX1, PDCD1, PDCD2L, PDGFA, PDGFRB, PDK2, PDK3, PDLIM2, PEAK3, PECR, PELI1, PER2, PFKFB4, PFKP, PGAM1, PGAM4, PGAP1, PGBD5, PGGHG, PGPEP1, PHF6, PHLDA1, PHLDA2, PHLDA3, PHLDB1, PI16, PIANP, PIGR, PIGV, PIK3R5, PIM2, PIM3, PINX1, PIP4P2, PIP5K1B, PISD, PITX1, PKDCC, PKIA, PLAC8, PLAG1, PLAGL2, PLAT, PLAU, PLCB1, PLCD1, PLCG1, PLCXD2, PLD6, PLEK, PLEK2, PLEKHA4, PLEKHA7, PLEKHG3, PLEKHO2, PLK2, PLS3, PMAIP1, PMEPA1, PMM2, PMP22, PMPCA, PNO1, PNOC, PNPLA4, PNPT1, PODXL2, POLB, POLR1B, POLR1C, POLR1G, POLR3C, POMGNT1, POU2AF1, PP2D1, PPAN, PPAN-P2RY11, PPARG, PPM1J, PPP1R2, PPP1R2B, PPP1R3C, PPP2R3A, PPRC1, PPTC7, PRDM1, PRDM13, PRDX1, PRELID2, PRKCA, PRKCD, PRNP, PROB1, PROK2, PRR12, PRR29, PRRG4, PRRX2, PRSS23, PRSS35, PSD, PSMD12, PSRC1, PSTPIP2, PTGDR, PTGDR2, PTGER2, PTGR3, PTGS2, PTHLH, PTPRE, PTPRU, PTRH2, PTTG1, PUM3, PUS1, PUS7, PXMP4, PYCR1, PYCR3, PZP, QPCT, RAB11FIP1, RAB13, RAB19, RAB20, RAB33A, RAB37, RAB3B, RAB3D, RAB6B, RAB8B, RAD9A, RAI2, RAN, RANGAP1, RAP1GAP2, RAPGEF2, RAPH1, RASD1, RASGEF1A, RASGEF1B, RASGRF2, RASSF1, RBBP8, RBPJ, RCAN1, RCAN3, RCBTB2, RCL1, RCSD1, RDH10, REL, RELB, RENBP, RGCC, RGS14, RGS16, RGS19, RGS2, RGS20, RHOB, RHOV, RILPL2, RIMBP3, RIMBP3B, RIMBP3C, RIOK1, RIPOR2, RLN1, RNASE1, RNASE4, RNF130, RNF144A, RNF145, RNF151, RNF152, RNF157, RNF166, RNF19A, RNF214, RNF227, RNF25, RORC, RPF2, RPL36A, RPP40, RPS10, RPS4Y1, RPS6KA2, RPS6KA6, RRAD, RRM2, RRP1, RRP12, RRP15, RRP9, RRS1, RTL5, RTN4RL1, RUBCNL, S1PR4, SAC3D1, SACS, SAMD4A, SAMHD1, SAXO2, SBK1, SCAI, SCHIP1, SCN8A, SCRN1, SDC4, SDCBP, SEC14L2, SECTM1, SEH1L, SELL, SEMA3G, SEMA7A, SEPTIN4, SEPTIN5, SERF1B, SERPINB5, SERPINB8, SERPINB9, SERPINE1, SERPINE2, SERTAD1, SESN1, SETD7, SFI1, SGK1, SGMS2, SGPP2, SGTB, SH2B3, SH2D1A, SH3BP1, SH3BP5, SHB, SHC4, SHF, SHISA2, SHISA3, SHOX2, SIAH2, SIGLEC12, SIK1, SIPA1, SIPA1L2, SLA, SLC12A4, SLC12A8, SLC14A1, SLC16A5, SLC17A1, SLC18A2, SLC19A2, SLC1A5, SLC22A1, SLC22A15, SLC22A4, SLC25A19, SLC25A20, SLC25A33, SLC25A4, SLC25A42, SLC25A51, SLC26A4, SLC27A2, SLC27A3, SLC29A1, SLC2A14, SLC30A1, SLC30A3, SLC30A4, SLC34A1, SLC34A2, SLC35E4, SLC35F2, SLC35G2, SLC37A4, SLC41A2, SLC43A3, SLC46A3, SLC4A3, SLC6A6, SLC7A1, SLC7A10, SLC7A5, SLC9A7, SLC9B2, SLCO4A1, SLFN13, SLFN14, SLFN5, SMC5, SMKR1, SMOX, SMPD3, SMYD5, SNAI1, SNAI3, SNPH, SNTG2, SNX20, SNX21, SNX33, SNX9, SOAT2, SOCS1, SORL1, SOWAHD, SOX4, SOX8, SPACDR, SPAG1, SPAG4, SPAG8, SPAG9, SPARCL1, SPATA7, SPEN, SPHK1, SPIN2B, SPINT1, SPOCK2, SPP1, SPRED1, SPRY1, SPRY2, SPRY4, SPRYD4, SPRYD7, SPTBN5, SQLE, SRGN, SSC4D, SSTR2, ST6GALNAC2, STARD4, STAT5A, STATH, STBD1, STN1, STRIP2, STX11, STX1A, STXBP1, SUFU, SULT1B1, SUN2, SUSD3, SUSD4, SUV39H2, SV2C, SVIL, SYNGR1, SYT17, SYTL2, SYTL5, TAC1, TACC3, TACO1, TAF4B, TAGLN3, TAMALIN, TANC2, TASL, TBC1D10C, TBC1D2, TBC1D30, TBC1D4, TBX21, TCF19, TDG, TEAD1, TEAD3, TESK1, TET2, TEX14, TFAP2A, TFAP2E, TFB2M, TFDP2, TFPI2, TFRC, TGFB2, TGIF1, TGM2, TGM5, THAP8, THEM6, THEMIS2, THRA, THY1, TIAM2, TIGD6, TIGD7, TIMM8A, TIPE3, TIRAP, TLCD1, TLCD5, TLE1, TLE2, TLR1, TLR5, TLX2, TMEM108, TMEM121B, TMEM167A, TMEM169, TMEM170B, TMEM187, TMEM200B, TMEM201, TMEM217, TMEM259, TMEM63A, TMEM70, TMEM88, TMTC1, TMX3, TNC, TNF, TNFAIP6, TNFRSF10B, TNFRSF12A, TNFRSF13C, TNFRSF18, TNFRSF21, TNFRSF25, TNFRSF4, TNFRSF8, TNFRSF9, TNFSF11, TNFSF13, TNFSF14, TNFSF8, TNFSF9, TNIP3, TNS2, TNS3, TOGARAM2, TOMM34, TOMM40, TOMM5, TOP1, TOP2A, TOR4A, TOX2, TPBGL, TPRG1, TPSB2, TPST2, TPX2, TRABD2A, TRADD, TRAF1, TRAF3, TRAF3IP3, TRAF4, TRAF5, TRANK1, TREML2, TRIB1, TRIB3, TRIM16, TRIM34, TRIM46, TRIM47, TRIM5, TRIM6, TRIM66, TRMT1, TRMT10C, TRMT6, TRMT61A, TRPS1, TRPV1, TSC22D2, TSHZ3, TSLP, TSPAN15, TSPYL5, TSR1, TST, TTC14, TTC22, TTLL1, TUB, TUBB2A, TUBB6, TUFT1, TULP2, TULP4, TWNK, TXK, TXNDC5, TYK2, TYMP, UAP1, UAP1L1, UCHL3, UFM1, UFSP1, ULBP2, UNC119, URB1, URB2, USP12, USP28, USP4, USP44, USP9Y, UTP14A, UTP15, UTP4, UTY, VCAN, VDR, VEGFC, VMP1, VPS26B, VSIG1, VSIR, VWA5B2, WDR12, WDR3, WDR36, WDR4, WDR43, WDR74, WDR86, WNT1, WNT10B, WWC2, XCL1, XCL2, XIRP1, XKR8, YAP1, YARS1, YES1, YPEL1, YPEL3, YRDC, YTHDC2, ZACN, ZBED2, ZBP1, ZBTB10, ZBTB16, ZBTB21, ZBTB32, ZBTB46, ZBTB47, ZC2HC1A, ZC2HC1B, ZC3H12C, ZC3H7A, ZDHHC14, ZDHHC9, ZEB2, ZFAND3, ZFAT, ZFHX2, ZFP14, ZFP2, ZFP36L1, ZFP92, ZFTA, ZFY, ZG16B, ZMYM1, ZMYM3, ZMYND15, ZNF134, ZNF165, ZNF225, ZNF256, ZNF267, ZNF275, ZNF33B, ZNF35, ZNF365, ZNF404, ZNF410, ZNF416, ZNF418, ZNF441, ZNF485, ZNF501, ZNF516, ZNF583, ZNF584, ZNF587B, ZNF593, ZNF595, ZNF628, ZNF681, ZNF683, ZNF697, ZNF749, ZNF772, ZNF775, ZNF792, ZNF831, ZNF862, ZNF883, ZNHIT6, ZSCAN20, ZSCAN22, ZSCAN9, ZSWIM6, ZSWIM8, ZYG11B
Column: 41598_2021_86612_MOESM19_ESM.xlsx-supplementary_table_6-ENSEMBL
Caption: the transcriptomic response of our cultured gsTcells with gsTcells taken directly from CeD biopsies **6**  Supplementary Table 6

Paper: PMC8085175 (part 2 of 3)
